Source: Rummagene, which extracts columns of genes from supplementary tables. Genes are given as human symbols even where the study used another organism, and not in the table's order.

Genes (231): BTBD6, PLEKHF2, ZNHIT1, MCCC2, STUB1, MT-ND3, BEX2, PRDX1, FAM89B, PTP4A2, COMTD1, GPAT4, PPT1, DLG5, SYTL4, MT-CYB, PPP6R3, VSTM1, TENT4B, LDLRAD4, SLC38A1, ATOSA, SCD, PREX1, NUPR1, SLC40A1, SELENOM, RPS21, BRI3, BRINP2, PGLYRP2, FTL, DCPH1, SEC22B, ADIRF, SEMA3C, CRISP3, ABCD3, NUCB1, TFRC, UGDH, TMEM238, HOMER2, DHCR24, RAB3B, TAF10, DPY19L1, PGP, TGM2, ATAD2, MAP2K2, WWP1, PPP1CB, CTSA, BEX3, S100P, SRM, RPS28, KCNK15, PLAAT3, TUBA3D, MRPL52, PLEKHA4, MMP24OS, FST, NKAIN1, MTA1, PLOD2, UBE2E2, NEURL1, PCSK1N, FAR1, AARS1, PET100, BEX1, TP53INP1, EPPK1, BCAT2, MS4A7, FKBP5, AHCYL1, ETFB, MVP, SLC7A6, ATP5F1D, SLC1A4, IL6ST, TRAPPC2L, SIAH2, BEX5, GJA1, FAU, IRF3, SLC7A5, SEMA3B, KDELR1, TBL1XR1, TDRD9, EEIG1, HAGHL, VWA1, DGCR6, ELOVL5, SLC25A1, RPL18, RRAS, SREBF1, MYBL1, GPT, CXCL13, NDUFAF6, GREB1L, APEH, SUSD3, NHERF2, METRN, AMMECR1, NDUFC2, ATP5ME, NAPRT, MT1G, NR2F6, RPS11, RAMP3, TPRN, FRMD6, SMIM22, BST2, RPL36, YIF1A, UBA1, ATP5MJ, MT-ATP6, NFIA, SULF1, MAN1A1, CCDC74A, FUOM, SMS, RPSA, SSR3, PRSS23, SMIM14, RUNX1, PMP22, CYBA, RUVBL2, HMGCL, AKR7A2, STARD10, CRIP2, SERPINA11, MED13L, C1orf122, XAB2, TNNI3, TRPS1, BAX, ANG, ECI1, PPFIA3, FSIP1, MAZ, RNF187, FAM91A1, FASN, CBX3, CELSR2, TRAF7, PTGER3, ENDOG, H2AJ, PKN1, MT-ND4, CCDC85B, CA12, GAMT, PABPN1, RGS11, AFF3, CIB1, APRT, PTMS, GNAS, NEDD8, MSI2, AKR7A3, DCAF16, PRMT7, EEF1A2, PLXNA3, SERPINA5, PLAAT5, MXD4, HOXC10, MT-CO2, ATP5F1E, RPS10, ELOB, GLUL, UBE2G2, EIF2S3, TPP1, CLIC6, SELENOT, ARPIN, ZFPM1, MT-CO3, PRMT1, GFUS, DCAF10, CNFN, MZT2A, FLNB, CITED4, GASK1B, LENG8, CA11, SLC38A2, GLRX5, RBP5, NQO1, SERPINA3, COPS9, SLC4A7, ERRFI1, DEGS2, IRF2BPL, PGR, COA8, CHPT1
Column: media-1.xlsx-epi_15-gene

Genes (233): TMEM181, MRPS30, DYNLT1, RPS5, MAP3K20, SKP1, PRSS23, AGR3, H2AC25, HLA-C, STAT1, ENPP1, COXFA4, ADIRF, DCLK1, CXCL14, TCIM, TMSB4X, ESR1, C11orf58, RAB30, RPS14, PMVK, RPL13A, SLITRK6, MGST3, RPS15, RPL19, NDUFS8, IFITM1, ACOX2, PSD3, PKIB, NAXE, COX7A2, RPL7A, COL4A5, AGTR1, ATP6V0E1, COX6C, TIMP1, RPL27A, ZNF281, XBP1, IFI6, FHL2, PBX1, RPS23, GLI3, PIP, ERH, LEPROTL1, NHP2, CST3, SLC7A2, CP, GTF2H2, LAMTOR2, PAFAH1B3, IFI35, ZNF385D, HMOX1, ADCY1, DNPH1, KCNE4, SORBS2, AGR2, MRPL24, IFITM3, TMEM160, NTN4, NDUFB1, CHMP2A, SLC39A6, SUSD4, GCLC, TRPS1, RPL10, RNASEH2C, CAPN8, ARNT2, TMEM230, ECM1, LRP1B, HLA-B, S100A13, IFITM2, RPL23A, JTB, ISG15, MAST4, ATP5MC2, COMMD3, RPL10A, DENND1B, RHOBTB3, TPRG1, B2M, C1orf21, BST2, ENSA, GPX4, RNF213, EDIL3, MPC2, WWOX, SNAPIN, AUTS2, CYBRD1, RTN1, RPL27, SYNPO2L, COA3, SNCG, ELL2, FGF10, COX7C, KCNJ3, PTRHD1, ADAR, GATA3, IL6ST, TFF1, CGA, HIGD2A, FTH1, SMIM29, MAN2A1, SELENOH, EVL, SUMO2, FAU, CLU, SCUBE2, CST2, KIAA0040, CAST, SCUBE3, TMEM98, PI15, RPS27, CIRBP, CALM2, IRX2, PTPRT, PLAAT3, THBS1, TSTD1, OLFM1, MGST1, ANAPC11, H3-3A, CCND1, ATP5MC1, EIF3H, RPS18, TPM1, RPS3, MZT2B, EID1, RABAC1, RBM3, BTF3, NAT1, SEC11A, CST5, LDLRAD4, RPL12, PDLIM2, CLEC3A, BEX3, PHPT1, PMP22, TRPA1, OAZ1, PLAAT4, SLC16A6, SELENOM, FOXA1, PGM2L1, KTN1, TMEM14A, VIPR2, SRP14, JARID2, HSPB1, MYO6, ITPRID2, LTBP1, ASAH1, POTEC, ZG16B, LACTB, RPL15, GLRX, BMPR1B, NTPCR, TFF3, H2AJ, PYCARD, CRABP2, TULP4, EPHA4, CA12, SEMA6D, MRPL55, MRPL14, SCAND1, PCM1, RACK1, NOVA1, PLAT, PARP1, COX7A1, SNRPN, LSM8, CNIH4, RPLP1, FGF12, DNAJC1, RPS13, COX20, IFI27, BASP1, HOXB2, PRDX5, LAMTOR1, RABEP1, DUSP4, RPS27L, ELOVL5, TMEM147, CLSTN2
Column: media-1.xlsx-epi_16-gene

Genes (186): SLC35F3, MAP7D3, EPHA7, RPS20, RPS3, DACH2, MFAP3L, CACHD1, CLEC4F, RPLP0, NPB, COLEC11, AQP1, KCNK5, REEP2, CELF5, C1QTNF1, RGMA, POU2AF2, PRSS21, ATP6V1C2, FRZB, CIBAR1, RAPSN, OSR2, DLX2, EFCAB10, PRKX, GPM6B, DLX1, SLC60A1, TCP11, DMRTA2, AQP5, MSLN, NTRK3, SMC1B, RPL23A, EPHB3, RASL10B, KLK11, PYROXD2, NSG1, MELTF, EVA1A, HPSE2, FAM171A1, SNX22, DLX5, CDH2, RFLNA, OTX1, ZNF883, ROPN1B, NIPAL3, FRRS1L, MYEOV, CDK6, PAX6, SPHK1, TRIM54, SLC6A15, FNDC4, DYNC1I1, MT1G, ZNF556, FAM184A, VAX2, FGFR2, GFRA3, TFR2, SEPTIN4, TGFBR3, FRMD4A, COL27A1, RPRML, HS3ST1, OSR1, DLL3, GHRL, PODXL2, GJC1, XYLT1, AMN, JAG1, SOX8, XKR9, CNNM1, LRRIQ1, EXTL1, CENPV, VGF, BCL11A, CAGE1, ARHGEF33, TSGA10IP, RASA4, RAMP2, ZNF462, MAP2, SHC4, NKX6-1, QPCT, TGFA, FBXO17, PRSS33, PPP2R3B, EIF3L, CMTM5, NFIB, SPRING1, SOX10, HRK, SNORC, PRSS3, PINLYP, TTYH1, CELF4, NDRG2, FABP7, ARL9, GNG4, UGT8, OBP2A, SIX3, ODC1, LMO3, ELF5, GPR12, PROSER2, MT1H, MT-ND2, B3GALT5, DNER, TET1, GMDS, H2AC8, EN1, CRTAC1, SCRG1, MPO, FOLH1, POU2AF3, POU2AF1, ACTR3B, LAMB1, NOP53, COL11A2, TAGLN3, ART3, CCN6, CGREF1, PCSK1N, SMO, CHRM3, SMKR1, MYOZ1, KANK4, HRCT1, ROPN1, PPM1N, RPS19, LYRM4, SLC16A8, RPS12, MID1, SHISA8, PTCH1, ALKAL2, RASSF10, OBP2B, KRT15, FMNL2, SOX6, PIGZ, FOXC1, PDE9A, RPS17, PTH2R, RPL27, GPC2, S100B, CAVIN1, CNTFR, ITGA9, ZFR2
Column: media-1.xlsx-epi_17-gene

Genes (210): CSH2, ASB2, KRT3, SMCO3, PSG11, CDH20, CEMP1, NR5A1, EFCAB8, C1QTNF8, TAS2R39, CXorf51B, XKR3, LRRC52, TP53TG3B, TMT1B, IKZF4, CTRB1, OR52W1, BPIFA1, PLXNB3, CBX7, NXNL1, MYL2, OSCAR, TMEM86B, C1QL4, LGALS13, ERCC6L, ISX, CABLES2, LRRC30, SERPIND1, DDI1, PRAC1, CORO2B, ASTN1, KLLN, GALNTL5, LRFN1, GARIN5B, PGA4, CHRNB3, PSG2, OR5M3, TAF7L, OR9G1, CLEC10A, CCT8L2, SOST, OR5W2, OTUD6A, C7orf33, NPAS4, CCDC38, PROX2, SLC22A9, CEACAM7, MCHR1, FAM163B, CRB1, SLC22A25, ASGR2, RYR3, PTF1A, SCN2B, CASP5, ANKRD33, C12orf42, GNG8, APC2, ZSCAN4, SLCO1B1, PRG4, TMEM72, FRMPD3, ADRB3, GALR3, RALYL, MYOC, KRT27, FOXI2, OR5M11, TMEM225, TBX22, SP7, IL25, MRGPRG, SLC39A5, NOXRED1, HBE1, KRT79, MYH7, UBASH3A, CA7, KRT4, PRB1, RAX2, KRT13, OR52I2, NOBOX, OR52E2, CEACAM3, KCNJ9, RASSF4, SH2D1B, OTX2, IL17C, CST1, IZUMO1, OR13A1, MTNR1B, OR5J2, CIMIP4, IL26, RIMBP3C, GOLGA6D, FOXB1, CACNG6, OPTC, KLHL33, KERA, ESR2, BPIFC, C1orf105, TKTL1, VCX2, OVOL3, PTGIR, APOC4, TMEM239, NUTM2A, EIF2B2, LIPF, SYT2, PDE6C, LENEP, MS4A6E, SLC35F4, ADCY10, INHBE, SLC35G3, OR4F6, OR8D4, IGFALS, MC5R, FAM25G, KRT31, OR10G2, OR8J1, PRM1, ARHGAP28, ELSPBP1, FAM13C, RAB41, TRDMT1, CKMT1B, CBFA2T3, TMEM235, DCST1, LBX1, SHCBP1L, FADS6, TREH, CALCA, OR4C12, CFAP141, FAM163A, TNN, PROZ, ZNF648, TTC24, LINGO3, OR5M9, CYP19A1, OR4C46, OR2AP1, CARTPT, ASCL5, OR5M8, OR5L1, CUBN, RIMBP3, PRKAB1, CIMAP1A, TEX38, MAFA, CST9L, CYP1A2, ZNF329, OR4D5, DYDC1, NLRP12, PSG6, CRP, KCNH4, CTXN2, RAB40A, INSL3, PTPN5, PDE1B, FSCN3, LIPJ, GLS2, GSG1L, CCDC62, CHRNB4, A1CF, GTF3C4, S100A5
Column: media-1.xlsx-epi_18-gene

Genes (215): ATP5F1B, ATP5MC3, EPHX3, KCNK7, NEFH, TMEM108, ASPG, CLDN8, DLX5, CRYAB, ANP32B, NEURL3, IL1R2, MB21D2, TTYH1, ZNF639, ST3GAL6, NFE2L3, ANKRD35, HNRNPA1L3, CCDC8, CHEK1, HSD17B1, CCT8, B3GNT5, FABP5, CDK1, HPDL, ALPL, GPR12, SUV39H2, TET1, RASL10A, NINJ2, BEST4, EFNA5, IL12A, ZNF883, KHDC1, EEF1AKMT4, FBXO17, APCDD1L, TSEN34, SMAGP, FXYD6, ACTL6A, DDX39A, ROPN1, MYO10, UCHL3, UBE2S, NRN1, AKAP19, POGLUT3, LHX3, PKP1, MRPL39, RFC4, MATN4, CHST9, PHGDH, NXPH4, H1-1, MDFI, DZIP1, CA9, CT83, BIN2, C9orf40, CDKN2A, ZSCAN5A, FGF9, ATP23, RBP4, NDUFB5, MICU3, TF, KIT, USH1C, CSRP2, MX2, FHL3, NUDT5, NANOS3, PEPD, SVOPL, CSTB, GMPR, UQCRH, MTARC1, DLGAP1, PRPH, DYNLT2B, CENPA, KRT5, TUBA1B, BRME1, MACROH2A2, A2ML1, HSPB2, ALKAL2, COXFA4L2, GMPS, ATP5F1C, CXADR, KRT16, ENPEP, FZD2, PAM, MRPL58, CDC45, HEY2, ATP5PO, FBXO27, ALX4, LMO4, CHST1, PCDHB7, PCDHB2, GPX3, TRIR, GSDMC, PITX2, MAL, CWH43, UBE2T, GFOD1, HSD17B6, SLC39A2, CLEC7A, CDC123, BOC, PLLP, GPR20, FBL, CDCA7, MME, DONSON, SMOX, COL8A1, TEX15, POLR2H, SLPI, LRATD1, CBR1, GPX7, PCDHB15, WNT2B, MPZL2, ELOVL4, NFIX, TSLP, NECTIN1, CALML5, SPON1, BASP1, MFSD2A, WNT5B, POMC, SPHKAP, C5orf46, ALDH1A1, ARSF, RASIP1, C1QTNF2, ODC1, CALML3, NKAIN3, EIPR1, CDA, HEY1, OLFML2B, PRIM1, PDCD2L, VCAN, GATD3, RASSF9, NIPSNAP3A, ATP6V0A4, SF3B6, UTP11, CACNA1A, DLX1, MRPL47, SIX1, TMEM213, SEC61B, CDKN2B, ERVMER34-1, KRT6B, KRT14, SNX7, RASL11B, FAM178B, NUMBL, MCOLN3, AKR1C3, LRRC34, ETFB, GAL3ST4, GPC4, MECOM, PLAAT1, CBR3, MALL, CCSER2, ADGRE2, ITPRIPL1, ROR1, CHL1, C12orf56, SH3BGR, XXYLT1, NWD1, CFAP298
Column: media-1.xlsx-epi_19-gene

Genes (232): BCL7C, ATP5ME, QPRT, ECM1, CETN2, NME3, ESR1, SPSB3, PGGHG, NME4, HAGH, NAA38, ZG16B, UQCC4, MICOS10, DAZAP2, KIF22, SEM1, EEF1D, GPX4, CST6, CRABP2, RPS15A, RMND1, MAOB, RNASET2, LTC4S, COX6C, HCFC1R1, TCEAL4, NUPR2, GTF2H5, FAM234B, GALNT6, TSC22D3, ATOX1, GPR160, TMCO1, CCDC170, RPL41, TIMM10, NSMCE1, TCEAL3, NDP, SLC6A4, COX6A1, EMP2, NELL2, MB, ELOC, FABP3, NFATC4, MESP2, MSI2, SYT1, ARL6IP4, RWDD1, TMBIM4, MZT2A, EIF4E, TEKT5, NENF, XBP1, PON3, TTC36, CASD1, BEX3, RPS20, C1orf167, SEPHS2, GAMT, ARL6IP1, PDCD4, PEG10, STUB1, GDPD3, SNCG, SELENOH, RPS15, ATP5MC2, FAM25A, LRG1, NAXE, NICOL1, TPSB2, ADIRF, METRN, AR, MPG, COX7A2, SPINT2, ACADS, NUCB2, TBX3, SLC25A6, TSPAN5, SGCE, TP53INP1, SRARP, NRIP3, COXFA4, ELOB, GSTM3, MRPL51, RAMP1, RPS2, FGD3, SMIM14, PVALB, NBDY, DYNLT1, RBM24, AIG1, METTL9, ELF3, RPL7, SEPTIN1, LURAP1L, BCKDK, SIGLEC15, IRX3, TCIM, RAB31, TBC1D9, HMOX2, MRPL55, KIAA0040, KCNE4, PLAAT3, ALDH2, SEC14L2, MCRIP2, MT1A, CXCL14, RAMP2, NDUFA7, SMIM22, FLYWCH2, ARHGDIB, ROGDI, MRPS30, CBLN2, GP2, CNIH3, C16orf89, GADD45G, NDUFA11, MORF4L2, TCEAL1, GPAA1, BEX4, FAM110B, SYT13, SNRPE, COPS9, PPP4C, ECI1, STC2, ECI2, ABCC6, ABHD11, SRP9, HEBP1, VSTM2A, TIMM13, CLDN3, LAMTOR4, MT-ND5, ATP6AP2, SYNPO2L, MAGED2, TMEM181, TPSAB1, TSTD1, RBM3, MESP1, ZFTRAF1, MRPL24, RPS4X, ISCU, CYB5R1, RPL26, CSAD, NUDT16L1, EOLA1, SELENOW, SHARPIN, POLR2J, CYP4Z1, DHRS2, SNRNP25, NDUFB10, MIF, CCDC74B, POLR3K, SELENOM, UQCR11, VDAC3, SUSD3, SLC14A1, ZNF703, LSM10, AKAP1, WWP1, AGR3, MRPS28, MT1G, RHOU, NUPR1, SCUBE2, ANTKMT, FSIP1, CHCHD5, C19orf33, TUFM, KLHDC9, EOLA2, OAZ3, KNOP1, BEX1, SOCS2, COXFA4L3, NDUFAB1, DCPH1, KCNK17, PKIB, CD9, C12orf75, NUBP2, GRIA3, PLIN5, MZT2B
Column: media-1.xlsx-epi_20-gene

Genes (210): ZC3H11A, DNAJC25-GNG10, APOE, EPHX1, SERPING1, CYP7B1, ERBIN, SYNE1, RAC2, COL1A2, LUM, CD74, PLXDC2, MICAL2, PAG1, CCL5, JCHAIN, ARHGAP45, STING1, COL12A1, SEMA4D, ARAP2, C1QB, ACOT9, COL6A2, STAT1, GM2A, REX1BD, APOL1, CYP51A1, CELF2, ACSL1, CTSL, SPP1, PAXX, ANTXR1, C1QTNF6, CLEC7A, PDLIM7, WDR81, TYMP, PPP3CC, MMP14, SOD3, CSK, SRPRA, CD2, TCIRG1, CBLB, PSMB10, IGFBP7, NR1H3, ARHGEF1, DCN, COL6A3, DOCK8, ST6GAL1, UBA7, CTSK, ARAP1, HGD, STK17B, CD68, ME1, PRKCH, SKAP1, LAT, HLA-DRA, GLYATL2, ATP2A3, VAMP5, AP5Z1, C1QA, EML4, CYBC1, CD14, EMP3, PTPRC, LYZ, MUCL1, GGT1, HLA-DRB1, STEAP4, SBF1, OGA, PTPA, MXRA5, HLA-DPB1, G6PD, PARP8, LIMD2, DENND4B, CLEC2D, SPARC, SENP7, S100A4, IL2RG, MINK1, FXYD5, MBNL1, COL6A1, STK17A, FSTL1, PPP1R18, PARP14, CORO1A, HLA-DRB5, DEF6, BTN3A2, DERL3, IL13RA1, COL18A1, PCOLCE, ATM, FKBP11, COL5A2, CD52, SAMD9, HEXD, IL32, ACAP1, COL3A1, C1R, PARP12, TNFSF13, EFEMP2, HLA-DPA1, HLA-DQB1, SAMHD1, SAMD9L, PLPP3, CARD8, CCDC88B, GPSM3, ATG9A, NABP1, ME2, APOL6, EHBP1L1, SERPINF1, CERCAM, PLEKHO1, RESF1, RNF166, LHFPL2, SRGN, CXCL9, CTSC, PIM2, USP15, APOC1, SULF1, COL1A1, STAT2, SEPTIN6, SCO2, RTL8C, RARRES2, PRKCD, IFNAR2, DGAT2, LOC102723407, ADGRE5, HLA-F, SPOCK2, GET4, HLA-E, TGFB1, HDAC10, CD99, LCP1, NLRC5, CNN2, LGALS9, ARHGAP4, FN1, DMXL2, ERCC5, AEBP1, C3, LRP1, VIRMA, TYK2, XAF1, SEPTIN1, UFD1, CD3E, TYROBP, DDX60L, ITGB2, MICAL1, GPNMB, PHTF2, PTPN6, AKNA, CCDC88A, VPS13C, LAPTM5, CTSB, ABCA7, CMTM3, CTSS, LAMP2, LPXN, BTN3A1, MZB1, FBLN1, EMB, PNPLA6, GRK2
Column: media-1.xlsx-epi_21-gene

Genes (224): LPIN2, CRAT, NREP, ZFHX3, EGR2, PCGF2, SLC29A3, GPR88, CYP4F8, RUVBL1, PGAP3, ZNF678, RBP1, ZNF486, TFDP2, CYP4F22, KLK13, CCDC117, BLTP2, FBXL20, SERPINB6, PCBD1, PBLD, IFI44L, SHROOM3, PTGES, RSPH1, KLK11, UBE2R2, MFN1, CLSTN2, NDUFS6, SUZ12, RPL23, ADAMTS1, SHISA2, LAPTM4B, MLLT6, SLC16A1, CNOT6L, HERC4, SRCIN1, IGFBP2, FRAT2, PNMT, ZNF385B, ENAH, CHPT1, NICOL1, SERPINI1, RUFY3, RHOT1, CCNO, PSAP, MYBPC1, ZBTB37, PAX7, ADRA2A, CD81, ABHD3, SIRT1, PCDHB5, BRD9, MIPEP, MIEN1, GOLIM4, NAT2, ENTPD5, SIX1, TMEM238, MX2, NXPE3, CCNG2, SGPL1, MIB1, TARBP1, CCDC78, ADSS2, KLHDC7A, NOVA1, REPS2, IGFBP5, DCAF10, PIP4K2B, HLA-DRA, ZCCHC3, CCNI, URI1, GATA2, SLC7A8, CYP4Z1, ZNF503, PPIF, ESD, NUP54, ASCC1, RAI2, MAP3K12, RORB, EPRS1, C17orf75, SUMO3, ARSG, EAF2, TBC1D20, MXD4, CISD3, CDV3, TFAM, ZNF281, SASH1, C20orf96, KLHL24, HLA-DRB5, JUND, LYPLAL1, UTP6, SEPTIN11, GFRA1, ARMCX2, CAP2, ANKRD17, IVNS1ABP, FSAF1, AR, PPP3CA, MUC6, SUGP2, ERGIC1, PNLDC1, RHOU, FOXO3, LRRC75A, IGSF21, RMND1, TNFSF10, SLC19A1, ARHGEF26, BPNT1, DCUN1D1, DCPH1, H1-10, ZNF207, PBX1, USO1, FAM222B, NLK, PRAME, UFM1, CHM, DLGAP1, MT-ATP6, YJEFN3, ZNF689, ANAPC16, CAMK2D, MT-ND3, GRB7, SOX2, IARS2, SPATC1L, TBL1XR1, IFI44, SMOC1, BBX, DCAF6, MED1, PDCD6, BCL9, SDAD1, MPC2, CEP170, ANKRD30B, DSG2, UPF1, SCARB2, GRB2, STARD3, CBLN2, STAT1, SLC1A1, NPY1R, GSTZ1, WIPI1, PSMD11, NR2F2, MSX2, CHML, RBM24, TMEM150C, ACADS, KLK10, C17orf58, MRPL45, CFAP410, FAM107B, ERBB2, CSNK2A1, BMP2K, LMX1B, PARP14, ZBTB43, CLPTM1L, NUFIP2, ADD3, RUFY2, SOX12, CWC25, CDK12, MORC3, RPL19, NAAA, PSMB3, ATP9A, LRRC26, NRARP, SOCS7, TSNAX, MBOAT2, THOC1, ATP8A2, CYP4X1, SHTN1, SOCS2
Column: media-1.xlsx-epi_22-gene

Genes (248): FCGR3A, CD68, CCL4, COLEC12, SIGLEC10, ADAP2, CCL3L3, PDGFC, TFEC, CYP27A1, CFD, GIMAP8, TMEM140, LGMN, CLEC4E, OSM, SIGLEC1, PDK4, LGALS3BP, SLC39A8, SOD2, CXCL12, CXCL2, CHST13, CCL13, SLCO2B1, ADAMTSL4, NCEH1, CCL20, SLC15A3, EPHB2, SCD, FN1, HTRA4, TGM2, TNF, SPP1, IL2RA, LIPA, P2RY11, DRAM1, C2, SLC38A7, KMO, PLA2G7, GPX3, LILRB4, FAM20A, ARHGEF10L, CD163, SCARB2, ADA2, ANOS1, FOLR2, SLC49A3, C1QC, LILRB2, SLC11A1, ME1, VMO1, CD14, CCL2, MAFB, TLR1, SELENOP, CR1, CXCL11, PLA2G4C, SLC40A1, SDC2, IGF1, HS3ST2, LAMP1, MARCKS, BNIP3, GPR155, FPR3, ADM, SLC7A7, STEAP3, SCN1B, DSC2, DNASE2, FUCA1, ABCG1, MERTK, PDE4DIP, CTSB, HK2, ITGAV, GAL3ST4, TFRC, SORBS3, EPHX1, PLAU, RHOU, WDFY3, PLA2G15, SLC16A10, OLFML2B, HSD3B7, CHI3L1, ADAM9, LILRB5, LRP1, C5AR1, CTSC, MYO7A, PLXDC2, HK3, CLEC5A, LGALS3, VSIG4, DAB2, MSR1, NAIP, KCTD12, AQP9, RGL1, APOE, EPB41L3, GLMP, CTSD, TLR5, IL10, PLTP, NPL, TNFSF13, BCL2L1, CH25H, MAF, PPARG, FCGR1A, ARHGEF11, SDC3, C1QA, PLD3, CXCL8, MS4A14, GSDME, HMOX1, PILRA, FMNL2, RHOB, A2M, SDS, FYB1, OTUD1, GPR34, SPRED1, ASCL2, ABHD12, FLVCR2, NR1H3, ACP2, BCAT1, COLGALT1, BAG3, MGAT4A, CPM, TCN2, F13A1, DNAAF1, C3, MARCO, CREG1, TNS3, ATP6V0A1, IL15RA, FRMD4A, MMP19, FNDC3B, FHAD1, IER3, CDCP1, TTYH3, SASH1, LPL, LILRA6, CEBPA, PAQR8, PTAFR, HPSE, APOL6, RNASE1, KLHDC8B, TLR8, SLC2A5, MS4A7, ATP6V0C, FCHO2, SERPING1, SLC46A1, CHIT1, ARHGAP12, SAMD4A, SLC7A8, LAIR1, CD209, CCL18, C1QB, SLAMF8, SLC38A6, CXCL10, CXCL9, NLN, EGR2, GNS, ABL2, GPNMB, ACE, CCL4L2, RARRES1, PLIN2, C3AR1, CXCL3, DMXL2, FCGR2A, LACC1, LPAR6, CCL3, IGSF21, ADAMDEC1, SIRPA, OLR1, IL1RN, CPNE2, MRC1, MS4A4A, PIK3AP1, DOCK4, LHFPL2, DYSF, SLC1A3, STAB1, TMEM86A, TLR4, TMEM37, CTSL, FBP1, NRP1, CCL8, ABCA1, RRAGD, TMIGD3, GM2A, OSBPL1A, TANC2
Column: media-2.xlsx-imm_0-gene

Genes (247): MT1X, DTHD1, RPL27A, CD8B, FAM177A1, LEPROTL1, UTRN, APOBEC3G, SYNE1, SERTAD1, EIF4EBP1, GZMH, TUBA1A, SLC4A7, SNRPN, PPP2R5C, SAMD3, PTP4A2, CTSW, SLC20A1, HEXIM1, SLF1, MIDN, RNF19A, NFATC2, FAM53C, KANSL1, DDX5, TUBA1C, HCST, FYN, TUBB4B, GIMAP7, SRSF6, MLLT3, MBP, PHF20L1, NIN, BTG1, CLEC2B, TMEM259, MAN2A1, STK10, BIN2, LYAR, RSRP1, INTS6, PDE7A, PTK2B, GZMK, GPATCH8, TERF2IP, TGFBR2, KLRG1, NOP56, ARHGEF1, CCL4L2, RPL13A, SKIL, MXD4, NUCB2, ITGAL, EEIG1, CD3G, PDLIM2, ITGA1, AOAH, ANXA2R, CD81, CD99, RASAL3, IQGAP2, MAZ, VAMP2, OFD1, EIF4A1, GCHFR, FUS, CMC1, PPP1R14B, ATP1B3, TSC22D2, SRSF7, MGAT4A, ARAP2, C6orf62, ABHD3, GLS, PSTPIP1, STIM2, SRRT, ARHGAP9, LDLRAD4, IDS, SLC38A2, WAC, CD44, IKZF3, CLDND1, TBCD, HSP90AB1, NKG7, EOMES, ANXA1, CCDC88C, PPP1R10, CCSER2, JMJD6, CCL4, PIP4K2A, CDK12, SYAP1, PYHIN1, ERICH1, GABARAPL1, UBL3, KLF13, DUSP2, RESF1, DDX24, CCNH, GIMAP4, NCK1, GZMM, AMD1, DDX6, BTN3A2, CD84, PRRC2B, HSPA8, AAK1, CXCR4, LUC7L, UBE2S, SH2D1A, TGFB1, RUNX3, FAM133B, TTC19, KMT2A, SLC7A5, GLIPR2, CCL5, STAT4, NKTR, MACF1, ATM, PARP8, AHNAK, RNF125, SLAMF7, IFRD1, C16orf54, SIGIRR, PLK3, YPEL5, C12orf75, PRKAR2A, DNAJA1, LITAF, TTC14, ITM2C, PAXX, GCC2, RBL2, APMAP, PDCD4, POLR2A, RALGAPA1, CNOT6L, PCF11, THEMIS, GLUL, FLNA, TLE4, RNF166, PURA, CST7, SUN2, GZMA, HDGF, PLAAT4, F2R, SENP7, DNAJB6, IFNGR1, NLRC5, TSPYL2, CHORDC1, LCP1, STOM, NAA50, TUBA4A, TRAT1, ZBTB7A, EIF5, CWF19L2, RAB27A, GYG1, SRSF2, SYTL3, MYADM, AKNA, HELZ, CCDC186, HERPUD2, DDX39B, RNPEPL1, BCL11B, DGKZ, ISG20L2, ZBTB20, HNRNPH1, CD3D, TC2N, NELFCD, ABHD17A, NMRK1, MYO1F, SLC38A1, PIK3R1, ATXN1, ARL4C, PDE4DIP, SLA, ATP8A1, TIPARP, FOSB, ADGRE5, WNK1, PCSK7, BTN3A1, C9orf78, CD8A, NEU1, PITPNC1, MLLT6, CRTAM, PTPRC, ZEB2, N4BP2L2, OGT, DDX3X, HNRNPL, CDC42EP3, SYNE2, DGCR6L
Column: media-2.xlsx-imm_1-gene

Genes (246): AHNAK, EEF1D, GPR183, MYADM, IER2, CFL1, RPL36, RGCC, IL7R, SORL1, IDS, PABPC1, RPS20, RGS10, CITED2, ITM2B, CXCR4, RPL35A, GADD45B, FLT3LG, TUBB4B, DUSP1, ZNF331, RPL6, RPS2, PLK3, RPS25, ATF3, PDCD4, EIF5, RPS19, RPL34, PER1, KDM6B, RPL32, RPL27A, RPL28, CDKN1A, DDX3X, RPL19, SRSF7, RPL30, B2M, RPL26, RPL27, ETS1, NFKBIA, TAGAP, RPS9, CHMP1B, RPS7, TC2N, RPL23A, ARHGDIB, FXYD5, TOMM7, CD44, EIF1, PPP2R5C, ATP1A1, H2AX, RPL8, CAMK4, NPM1, CD3E, LEPROTL1, RPS3A, RPLP2, RPS27, TRAT1, SERTAD1, EIF4A3, FAM177A1, HSPA1A, EEF1A1, RPS3, GLIPR1, RPS18, ZC3HAV1, RPS16, RPS6, SPOCK2, FOSB, DDX5, PTMA, SLC38A2, RPS29, RPL9, RPS15, KLF6, DUSP2, TSPYL2, NR4A1, HSP90AB1, HLA-B, ARL4A, DDIT4, RPL41, HSPD1, CDC42EP3, HNRNPA1, VIM, LAT, EVL, RPS5, HSPA5, SLC2A3, RPL35, FTH1, CALM1, PNRC1, RPL12, PIK3IP1, DNAJB6, DPP4, BCL11B, MYL12A, PIK3R1, FYB1, MCL1, JUN, SRSF5, FOS, TNFAIP3, HSPA8, CD6, PLAAT4, BTG2, EEF2, CCR7, SRGN, ZFP36L1, DNAJA1, RPL11, KLRB1, RPL18A, TMSB4X, CREM, RPS23, RORA, CD99, RPLP0, SOCS3, RPL13A, TUBA4A, AMD1, AQP3, TUBA1B, CD40LG, HSPH1, ANXA1, RPS27A, LYAR, RPS13, RPL38, GZMK, NEU1, MGAT4A, S100A10, PNP, RPS21, YPEL5, GZMM, RPS14, AAK1, RPL5, ID2, UBE2S, ZFP36L2, FOSL2, TUBB2A, CD2, CD3G, TPT1, HSP90AA1, CRIP1, TCF7, RPL21, RPL7A, BTG1, CD69, RPS15A, IFRD1, RALGAPA1, UBC, ZFP36, RPS28, RPL36AL, TNF, RPL10, S100A4, NR4A3, PFKFB3, RPL3, CD52, IL32, RPL4, PRNP, RPS12, CD3D, TUBA1A, RPL18, HSPA1B, UBA52, CSRNP1, RPL14, PTGER4, FAU, RPL13, RPS4X, RPS24, RPL17, LDHB, JUNB, YWHAZ, RPL36A, RPL10A, ARL4C, SRSF2, RPL37, TSC22D3, UBB, NR4A2, HCST, PPP1R15A, KLF2, LMNA, ANK3, RPL39, DNAJB1, SDCBP, EEF1B2, TOB1, AREG, FYN, NELL2, LDHA, RPL7, FUS, LTB, SARAF, JUND, RPLP1, INTS6, H3-3B, EZR
Column: media-2.xlsx-imm_2-gene

Genes (239): CHST12, IER3, APOBEC3G, SH2D1B, IER2, GAS7, CARD19, CKLF, DSTN, CAPN12, PFN1, SEPTIN7, CD247, B3GNT7, CST7, SYTL3, ADAM8, GFOD1, MYO1F, APMAP, PLCH2, NKG7, FGR, CD7, SPRY2, SPON2, GNPTAB, PLAC8, XCL1, ITGA1, SPN, RPS3, NCR3, MUCL1, OSBPL5, TTLL10, MT-CYB, DBI, NCAM1, ZFP36L2, EVL, KLRC1, CLIC3, LGALS1, CCL3, RUNX3, KIR3DL2, ABHD17A, SPRY1, C12orf75, KIR2DL3, PIK3R1, CFL1, GLIPR2, CALM1, MT-CO1, ABCB1, IFITM2, POLR2L, BZW1, GNLY, CCND3, DDIT4, EFHD2, GZMH, SPTSSB, CCNJL, PTPN22, PRF1, RAP1B, UBE2F, RNF130, TNFRSF18, C1orf21, PLEK, KLRF1, GLUL, S100A4, ANTKMT, MBP, ADGRG1, KLRB1, ANXA1, SYNGR1, CLEC2B, CD160, ARPC2, MCTP2, JAK1, NMUR1, MT-ND4, LDLRAD4, CX3CR1, RIN3, CCL4L2, IGFBP2, GPR65, CD69, ADGRE5, B2M, MAPK1, STARD3NL, CCL5, IL2RB, GZMA, HOPX, CCL4, DUSP2, CXXC5, YES1, CAPG, AREG, TMSB4X, CATSPER1, CD96, CD63, TYROBP, FCRL6, MT-ND5, TSPAN32, SH3BGRL3, ID2, ITGB2, FCER1G, ACTN4, PTPN12, KRT86, XCL2, MATK, FASLG, MSN, CD99, FGFBP2, RHOC, PDGFD, ZBTB16, PTGER2, CD300A, TXK, RPS27A, SERF2, WIPF3, KLRC2, MT-ATP6, SRGN, GZMM, SEC11A, PTPN4, BHLHE40, LITAF, RPS24, REL, MAP3K8, CLIC1, GZMB, BIN2, CEBPD, CMC1, MYBL1, ITGAM, RPL41, MT-CO3, NFE2L2, CTSW, SAMD3, CDC42SE1, CD244, NHERF1, LCP1, ATP8B4, ANKRD28, LAIR1, KLRC3, TTC38, GUK1, NDUFB2, CTSD, PTGDR, CRTAM, OSTF1, ZEB2, RPL10, HMGN3, TMIGD2, DHRS7, CTBP2, KRT81, ZNF683, C11orf21, ITGAX, MAFF, TPST2, WDR83OS, NCR1, VAMP8, KIR2DL4, RPL30, GADD45B, STOM, GSTP1, FOS, AGTRAP, AOAH, TNFSF14, KLRD1, TBX21, MT-ND3, FES, S1PR5, ARHGAP9, TAMALIN, HCST, CTSA, MYL12A, LAT2, IFITM3, METRNL, FCGR3A, SRGAP3, ADGRG3, SLC16A3, GABARAPL1, TSPO, MT-CO2, PRELID1, TGFB1, IL18RAP, RASSF1, PRDX5, CD9, PDIA3, C1orf162, FOSL2, ZFP36, MYOM2, PPP1R9A, PRSS23, AKR1C3, LDHA
Column: media-2.xlsx-imm_3-gene

Genes (227): CD22, OR8U3, CTSH, CIITA, CR2, CDCA7L, WDFY4, COL4A3, POU2AF1, KMO, MPEG1, PTPRK, TMEM154, FAM177B, CD86, SCIMP, DOK3, CCSER1, SIGLEC10, SMIM14, CHD7, MTARC2, SYNGR2, COBLL1, FADS3, CD180, TLR7, SYK, ADAM28, SCRN1, KYNU, COCH, CD1D, PIKFYVE, GLRA2, TNFRSF13B, BACH2, ALOX5, GRAMD1C, PDLIM1, SNN, CD74, GSAP, AP1S3, SH2B2, HLA-DQB1, TSPAN33, CD19, CBFA2T3, RABEP2, BCAS4, CYRIA, IFI30, BTK, SWAP70, TSPAN13, POU2F2, ORAI2, CXCR5, TNFRSF13C, CD83, BASP1, PTK2, PAWR, HLA-DMA, TLE1, CLEC17A, WFIKKN2, RNASE6, UNC93B1, TFEC, CD79A, NEK6, HLA-DPB1, SNX8, GAPT, CDK14, PLEKHF2, PXK, SSPN, PLEKHG1, SEMA7A, BCL2A1, NCF1, CR1, EAF2, AIM2, MAGED4B, IRF8, TLR6, FCRLA, SAV1, OTUD1, FGD2, DAPP1, SETBP1, SNX2, BACE2, MS4A7, USP6NL, TLR10, MOB3B, LMO2, LRRK2, HLA-DOB, RAB31, LAT2, POLD4, CD1C, RHEX, CHPT1, CYB561A3, PHACTR1, NT5E, PLD4, ABCB4, STAG3, CPNE5, CCDC38, DRAM2, QRSL1, BLNK, BEND5, HLA-DPA1, LRRK1, MNDA, SPIB, CXXC5, LILRB1, LARGE2, HLA-DQA2, RUBCNL, STAP1, TCF4, CNR2, TSPAN3, TCL1A, HLA-DQA1, LYN, IFNGR2, PXMP4, COL4A4, NIPSNAP3B, AFF3, MTSS1, BTNL9, KHDRBS2, TBC1D9, NAPSA, MICAL3, BHLHE41, ARL11, HLA-DRB1, ZNF860, SCPEP1, CALHM6, FCRL1, SKAP2, TLR1, HDAC9, MARCHF1, VPREB3, SNX29, CD72, PAX5, LY86, HLA-DQB2, PKIG, TFEB, GPR18, SLC2A6, RNASE4, FCHSD2, HLA-DRA, GUCY2C, KDM4B, FCRL2, IL6, LHPP, FCGR2B, FCER2, BLK, MEF2C, PIK3AP1, CD37, DENND5B, KLHL14, CAMK1D, P2RX5, LY9, STX7, HLA-DMB, ARHGAP24, EBF1, RALGPS2, LYL1, MS4A1, OSBPL10, GNG7, HLA-DOA, UBQLN3, CYBB, CCDC50, CHI3L2, RASGRP3, FCRL5, NIBAN3, CD40, HHEX, IFT57, DENND3, TEX9, HVCN1, SPI1, SNX22, HLA-DRB5, PNOC, COL19A1, MARCKS, BCL11A, BMP2K, UGT8, UBE2E2, CD79B, BANK1, GM2A, SESTD1
Column: media-2.xlsx-imm_4-gene

Genes (240): TNFRSF25, ZBTB38, FRMD4B, CCNG2, TNFRSF4, SIRPG, NOP58, PMAIP1, CALM3, GATA3, TBC1D4, NIBAN1, TNFRSF9, SNX9, BIRC3, NSD3, INPP5F, LIMA1, ADAT2, CLEC2D, ACP5, LAYN, RORA, PTPRJ, ADTRP, DNPH1, TNIP1, NCOR2, PIM2, FOXO1, SAT1, CCND2, PPM1G, RPS27L, ISG15, ACSL4, TNFRSF18, JMY, DLGAP1, LIMS1, PCED1B, PKM, MALT1, CACYBP, CUL9, FAM184A, IL2RA, CTTNBP2NL, GRSF1, PLCL1, TNFRSF8, KCNN4, PAK2, IL2RB, NAMPT, CNIH1, CLEC7A, ACOT9, PHLDA1, ARID5B, ANKRD10, IL12RB2, HNRNPLL, USP51, ZFAND5, F5, HDAC7, GCNT1, HOXB2, LMCD1, THADA, IL32, STAM, P2RY10, SOD1, UGP2, IZUMO4, RHBDD2, TTC39C, ENO1, CARD16, ATOX1, FCMR, TIGIT, PRDM2, MAST4, HS3ST3B1, HPGD, CD177, MICAL2, AKIP1, PRDM1, ZNF292, DDHD1, S100A4, SOX4, HLF, PTP4A3, FKBP1A, CTSC, ICA1, TBC1D8, GNG8, FOXP3, IL2RG, MARCHF3, STING1, DUSP4, IL21R, PTTG1, MAN1A2, SYNGR2, GLRX, GBP4, NFAT5, SLC12A6, RAB11FIP1, BATF, CORO1B, EPHX2, FANK1, IL6ST, BCL2, CRADD, TANK, CNST, DUSP10, SAMHD1, MAGEH1, CXCR6, CASP1, GADD45A, TYMP, CD2, SH2D2A, TRAF1, SPATS2L, SKAP1, IL1R1, TNIK, MSI2, RGS1, OTUD5, PKIA, IFI6, TLK1, CCR4, PTGIR, MAL, NABP1, TRAF3, CTLA4, PHTF2, NICOL1, UBE2B, BACH1, NCF4, SPOCK2, STAT3, THEM4, ENTPD1, MAF, HAPLN3, ICOS, CREM, CCR6, RAP1A, VDR, IL18R1, GNA15, GALM, CCDC141, CCR8, CFLAR, GBP5, SERPINB9, OAS1, LTA, CHST7, RTKN2, COX5A, RHOG, IL1R2, CREB3L2, ETV7, FBLN7, LAIR2, YWHAB, PIM3, ZC3H12D, BEX3, LAPTM4B, PGAM1, PBXIP1, LTB, PARK7, GEM, GK, ZC3H7A, CD27, SAMSN1, BTG3, TDRD3, UXS1, USP15, CDKN1B, PHACTR2, CD28, NDUFV2, GBP2, ID3, SDF4, IKZF2, DUSP16, DOK2, PELI1, TOX2, SLAMF1, HERC5, LAT, UCP2, CD4, EPSTI1, LRRC32, IKZF4, TNFRSF1B, ZC2HC1A, STAT1, COL9A2, VMP1, TTN, ADGRE1, TSPAN5, HACD1, ZBTB32, ATP13A3, HTATIP2, FAS, CD5, IL10RA
Column: media-2.xlsx-imm_5-gene

Paper: PMC11952505 (part 2 of 5)
